Paper: PMC8533067
Gene lists read by software from the paper's tables and supplementary files (Rummagene). Names were converted to human gene symbols, whatever the organism studied; row order is not kept.

Column: biomolecules-11-01396.nxml--Flour
Caption: derived from traditional varieties and a commercial hybrid maize flour—Nacional Type 175 (F12)—were studied (**Table 1**)  Maize flours and broas identification and descriptionF1F2F3F4F5F6F7F8F9F10F11F12
Genes (10): ATP5PF, F10, F11, F12, F2, F3, F5, F7, F8, F9
